Paper: PMC10626539
Gene lists read by software from the paper's tables and supplementary files (Rummagene). Names were converted to human gene symbols, whatever the organism studied; row order is not kept.

Column: Table_1.csv--Symbol
Caption: database. Autophagy-related genes (ARGs) were downloaded by HADb, and 222 ARGs were obtained ( **Supplementary Table S1**)  Click here for additional data file
Genes (221): AMBRA1, APOL1, ARNT, ARSA, ARSB, ATF4, ATF6, ATG10, ATG101, ATG12, ATG13, ATG14, ATG16L1, ATG16L2, ATG2A, ATG2B, ATG3, ATG4A, ATG4B, ATG4C, ATG4D, ATG5, ATG7, ATG9A, ATG9B, ATIC, BAG1, BAG3, BAK1, BAX, BCL2, BCL2L1, BECN1, BID, BIRC5, BIRC6, BNIP1, BNIP3, BNIP3L, CALCOCO2, CAMKK2, CANX, CAPN1, CAPN10, CAPN2, CAPNS1, CASP1, CASP3, CASP4, CASP8, CCL2, CCR2, CD46, CDKN1A, CDKN1B, CDKN2A, CFLAR, CHMP2B, CHMP4B, CLN3, CTSB, CTSD, CTSL, CX3CL1, CXCR4, DAPK1, DAPK2, DDIT3, DIRAS3, DLC1, DNAJB1, DNAJB9, DRAM1, EDEM1, EEF2, EEF2K, EGFR, EIF2AK2, EIF2AK3, EIF2S1, EIF4EBP1, EIF4G1, ERBB2, ERN1, ERO1A, FADD, FAS, FKBP1A, FKBP1B, FOS, FOXO1, FOXO3, GAA, GABARAP, GABARAPL1, GABARAPL2, GAPDH, GNAI3, GOPC, GRID1, GRID2, HDAC1, HDAC6, HGS, HIF1A, HSP90AB1, HSPA5, HSPA8, HSPB8, IFNG, IKBKB, IKBKE, IL24, IRGM, ITGA3, ITGA6, ITGB1, ITGB4, ITPR1, KIF5B, KLHL24, LAMP1, LAMP2, MAP1LC3A, MAP1LC3B, MAP1LC3C, MAP2K7, MAPK1, MAPK3, MAPK8, MAPK8IP1, MAPK9, MBTPS2, MLST8, MTMR14, MTOR, MYC, NAF1, NAMPT, NBR1, NCKAP1, NFE2L2, NFKB1, NKX2-3, NLRC4, NPC1, NRG1, NRG2, NRG3, P4HB, PARP1, PEA15, PELP1, PEX14, PEX3, PIK3C3, PIK3R4, PINK1, PPP1R15A, PRKAB1, PRKAR1A, PRKCD, PRKCQ, PRKN, PTEN, PTK6, RAB11A, RAB1A, RAB24, RAB33B, RAB5A, RAB7A, RAC1, RACK1, RAF1, RB1, RB1CC1, RELA, RGS19, RHEB, RPS6KB1, RPTOR, RUBCN, SAR1A, SERPINA1, SESN2, SH3GLB1, SIRT1, SIRT2, SPHK1, SPNS1, SQSTM1, ST13, STK11, SUPT20H, TBK1, TM9SF1, TMEM74, TNFSF10, TP53, TP53INP2, TP63, TP73, TSC1, TSC2, TUSC1, ULK1, ULK2, ULK3, USP10, UVRAG, VAMP3, VAMP7, VEGFA, VMP1, WDFY3, WDR45, WDR45B, WIPI1, WIPI2, ZFYVE1

Column: Table_3.csv--x
Caption: Click here for additional data file
Genes (159): AMBRA1, APOL1, ARNT, ARSA, ARSB, ATF4, ATF6, ATG12, ATG16L1, ATG3, ATG4C, ATG5, ATG7, ATG9A, ATG9B, ATIC, BAG3, BAK1, BAX, BCL2, BCL2L1, BECN1, BID, BIRC5, BIRC6, BNIP3, BNIP3L, CAMKK2, CANX, CAPN1, CAPN10, CASP1, CASP3, CASP8, CCL2, CCR2, CD46, CDKN1A, CDKN1B, CDKN2A, CFLAR, CHMP2B, CLN3, CTSB, CTSD, CX3CL1, CXCR4, DAPK1, DDIT3, DLC1, EDEM1, EEF2, EEF2K, EGFR, EIF2AK2, EIF2AK3, EIF2S1, EIF4EBP1, EIF4G1, ERBB2, ERN1, FADD, FAS, FKBP1A, FOS, FOXO1, FOXO3, GAA, GABARAPL1, GAPDH, GNAI3, HDAC1, HDAC6, HGS, HIF1A, HSP90AB1, HSPA5, HSPA8, IFNG, IKBKB, IKBKE, ITGA3, ITGA6, ITGB1, ITGB4, ITPR1, KIF5B, LAMP1, LAMP2, MAP1LC3A, MAP1LC3B, MAP2K7, MAPK1, MAPK3, MAPK8, MAPK8IP1, MAPK9, MBTPS2, MLST8, MTMR14, MTOR, MYC, NAMPT, NFE2L2, NFKB1, NLRC4, NPC1, NRG1, NRG3, P4HB, PARP1, PEA15, PELP1, PEX14, PEX3, PIK3C3, PIK3R4, PINK1, PPP1R15A, PRKAB1, PRKAR1A, PRKCD, PRKCQ, PTEN, RAB11A, RAB1A, RAB33B, RAB5A, RAB7A, RAC1, RAF1, RB1, RB1CC1, RELA, RHEB, RPS6KB1, RPTOR, SAR1A, SERPINA1, SESN2, SIRT1, SIRT2, SPHK1, SQSTM1, ST13, STK11, TBK1, TNFSF10, TP53, TP63, TP73, TSC1, TSC2, ULK1, ULK2, USP10, UVRAG, VEGFA, WDR45
